Source: Rummagene, which extracts columns of genes from supplementary tables. Genes are given as human symbols even where the study used another organism, and not in the table's order.

Genes (46): ABCD2 ASB2 ATG7 CADM1 CALD1 CCAR1 CCDC18 CENPP CRIP2 CRTC3 CUL4A FADS3 FFAR2 FOXJ3 FRMD5 GGA3 GGT7 GOLGA2 HDAC5 HDAC7 HIBADH HIVEP2 KCNJ5 LARP7 MCF2L2 MRPL48 NDUFB10 NRG1 NUP54 RAB10 RB1 RHBDD1 RPS18 RUNX1 SAP18 SPTLC2 SUB1 TBK1 TLE1 TMEM143 TMEM259 UFD1 YJU2B ZNF606 ZNF638 ZNF69
Column: Table1.xlsx-hca_ffar_deg_acm-gene

Genes (14): A2M ACTB ACTG1 APOD FFAR2 HSPB1 LINGO1 LTBP1 MB MYL12A PIK3R1 TNNI3 TTN UBC
Column: Table1.xlsx-hca_ffar_deg_vcm-gene

Genes (121): ACP1 ACYP2 ADAMTS9 AHR AKTIP ANGPTL2 ANGPTL4 ANKS1A ATP2C1 B3GAT3 BNIP3L C15orf40 C3orf62 CAVIN4 CBX7 CD163 CD58 CHCHD10 CHD1 CHRM2 CLCF1 CLN6 CMSS1 COMMD6 CREB3 CYP51A1 DDX59 DNAJA4 DNM1 EIF2S1 ELF3 EMC2 EMC8 ENAH ENO1 ERO1A ETV5 FABP3 FBXO7 FFAR2 FMNL2 FRMD5 GANAB GAS7 GCAT GIMAP8 HEXIM1 HNRNPH2 IPO5 IRX5 KBTBD8 KLF10 KLHL32 LPGAT1 LPIN2 MCFD2 MCU MEIS1 MET MIER3 MMADHC MON1B MPDZ MSH4 NAA50 NARS1 NDUFAF1 NFIC NKAPL NONO NTPCR NUBP1 OTULIN PABIR3 PARP8 PDSS1 PEX2 PGLS PIP5K1C PLAA PLD1 PNPLA8 PPP4C PTPRE QTGAL RAB4B RAPGEF1 RASL12 RBM12B RNF122 RPL10 RRAD RUVBL1 SAP18 SENP6 SEPTIN4 SGCG SIKE1 SLC16A10 SLC2A13 SPMIP2 SPRY1 SPTLC3 SRRT STK10 STX19 TGFB2 TGIF1 THSD4 TMOD3 TNFSF13B TUBA1B TUT1 UBXN8 USP34 VASP WBP11 ZGRF1 ZNF496 ZNF699 ZYX
Column: Table4.xlsx-sma_ffar_deg_cm-Unnamed_6

Genes (639): AAAS AAR2 ABCA1 ABRACL ACTR3 ADA ADAMTS14 ADAMTS2 ADCK1 ADCY1 ADCY3 ADGRE2 ADPRH ADRB2 AFAP1 AFF3 AGGF1 AGK AGPAT2 AGPS AKAP11 AKAP8 AKR1C8 ALDH18A1 ALDOA ALG11 AMDHD2 AMOTL2 ANAPC2 ANKDD1B ANKFY1 ANKH ANKMY1 ANKRD13D ANKRD16 ANKRD27 ANKRD28 ANKRD54 ANO10 ANTXR2 APCDD1L APH1A APOC1 APOL4 AQP7B ARAF ARHGAP11A ARHGAP17 ARHGAP21 ARHGAP6 ARPC2 ARRDC4 ART3 ASB2 ATF4 ATF6B ATP6V1C2 B4GALT2 B4GALT4 BAG1 BAZ1A BBS5 BCAT2 BCLAF3 BLCAP BLNK BLVRA BNIP2 BRIP1 BTN2A2 BUD13 BUD31 C17orf75 C19orf53 C1QB C1orf115 CACNB3 CAD CAMSAP1 CAPZB CARD16 CASP6 CAVIN4 CBX1 CCBE1 CCDC146 CCDC192 CCDC71L CCHCR1 CCNT1 CD28 CD37 CD63 CD70 CDAN1 CDRT4 CENPT CEP126 CEP162 CEP20 CEP41 CES2 CFAP251 CFAP69 CHCHD7 CHD4 CIROZ CKAP4 CKAP5 CLMB CLSTN2 COL13A1 COL1A2 COL21A1 COPS2 COPS7A COQ10A CPNE2 CRACD CREB3 CRTC2 CTSB CTSL CUZD1 CWC22 CXADR CYB561 CYSLTR1 DBR1 DDHD2 DDX60L DENND4B DEPDC5 DFFB DIMT1 DIO1 DIP2A DISC1 DMTN DMXL1 DNAAF4 DNAH6 DNM1 DNM1L DOCK2 DOCK4 DPP7 DPY19L1 DRC4 DRG2 DYNC1LI2 DYSF DZANK1 ECHS1 ECM1 EDA2R EDC3 EEIG2 EEPD1 EFEMP1 EFL1 EFTUD2 EIF2B5 EIF4ENIF1 EML4 ENDOD1 ENY2 EPM2AIP1 ERAP2 ERI3 ERMARD ERV3-1 ETV5 EXO5 EXOSC9 EYA1 FAM216A FANCI FARSB FBXO36 FEZ1 FFAR2 FGD1 FIGNL1 FIRRM FKBP15 FKTN FMNL2 FOXK1 FRAS1 FRMPD4 FSBP FTSJ1 FUT9 FXYD2 FZD3 FZR1 G3BP1 GAB3 GALNS GALNT2 GALNT8 GAS2L3 GBP4 GCH1 GFUS GHDC GLIS3 GMPS GNAO1 GNB1L GOLGA2 GON7 GPKOW GPR161 GPR35 GPR63 GRIN2A GTF2E2 GTF2H2 GTF3C2 GXYLT1 H1-3 H2BC4 HAUS3 HAUS8 HAVCR2 HECTD3 HEYL HFM1 HLA-DQA1 HMGB2 HNMT HTATIP2 HTRA2 HTT HYCC1 IARS1 IFT25 IFT27 IFT43 IGSF3 IL10RB IL13RA1 IL18 IL20RB IL34 INCENP INHBB INKA2 INTS15 IQCK IRF4 ITGAX KBTBD4 KCNIP2 KCNN4 KCTD1 KDM6B KDM7A KHDRBS2 KIFC2 KLC2 KLF13 KLHL15 KLHL25 KLHL6 KLHL9 KMT2B LAMTOR2 LARP4B LAX1 LIPA LMNB2 LMTK2 LOC102724023 LOC112694756 LONRF1 LOX LOXHD1 LPAR5 LRIF1 LRP1 LRRC28 LTA4H LY86 LZTFL1 MACC1 MACROH2A1 MAP1LC3A MAPK1 MAPK13 MARCKSL1 MBOAT2 MCM3AP MCRS1 MCTP2 MED16 MED31 METTL2B METTL9 MFSD8 MGAT1 MGST1 MIA2 MIB1 MICAL1 MIEF1 MINPP1 MLYCD MMAA MMS22L MOV10L1 MPP3 MPZL2 MRPL18 MRPL20 MRPL47 MRPL55 MRPS34 MS4A7 MT-ATP8 MTDH MTMR6 MTRFR MUC1 MUTYH MYOT N4BP3 NAA11 NAA50 NAPRT NDST1 NEGR1 NEU3 NF2 NHERF1 NIPSNAP3B NKAPD1 NKRF NLN NLRC3 NLRP1 NOP2 NPIPB15 NPIPB5 NR2C1 NR6A1 NSF NSMCE3 NSMCE4A NUBPL NUDT22 NUP54 OAF OGN OSBPL2 OSBPL7 P2RX4 P3H4 PCDHGA12 PCDHGA9 PCDHGB3 PCLAF PDCL PDLIM2 PDLIM7 PELP1 PERP PFAS PGLS PHB1 PHF11 PHF5A PHYHD1 PIGA PIK3CD PIKFYVE PIP4P1 PKNOX1 PLA1A PLAAT4 PLD2 PLEC PLEK PLEKHF1 PLEKHO1 PLGLB1 PNKP POLE POLR1F POLR3GL POLR3H POMT1 PON2 POPDC1 PPM1M PPP1R21 PPP1R42 PPP4R2 PPT1 PPT2 PREB PRR14L PRRG3 PRRT1 PSMB1 PSMD11 PSMG2 PTBP3 PTPRR QRICH2 RAB13 RAB31 RAB32 RAB40B RAB7B RABL2B RALB RAP1B RARS1 RBCK1 RBM28 RBM38 RCCD1 RECQL5 RFFL RFNG RFX7 RHOU RILPL2 RNF122 RNF216 RNF217 RP2 RPL22L1 RPP14 RPP25L RPS16 RPS6KL1 RRN3 RUBCNL S1PR2 SAAL1 SACK1B SACK1D SACM1L SAMD13 SCO1 SDE2 SDS SEMA3C SEMA5B SEMA6B SEMA6C SEMA7A SEPHS2 SEPTIN9 SERPINE2 SETD1A SETD3 SGSH SH2D4A SHISA9 SIN3A SLC12A4 SLC25A11 SLC25A30 SLC25A39 SLC25A53 SLC27A1 SLC30A5 SLC41A2 SLC43A2 SLC4A2 SLC52A3 SLC7A8 SMC1A SMIM13 SNX8 SOAT1 SPATA18 SPC24 SPDYE21 SPIN4 SPOCD1 SSRP1 SSUH2 ST8SIA4 STAB2 STING1 STON1-GTF2A1L STRIP2 STX11 STX2 STX4 SUMO3 SYCP3 SZT2 TAF10 TAGLN TAMM41 TARBP1 TARDBP TBC1D10B TBL1X TBL3 TDG TEAD1 TEAD4 TEX264 TFEB TFRC TGFB3 TGFBR1 THAP5 THAP9 THUMPD3 TLE3 TLR6 TMBIM4 TMEM106A TMEM106C TMEM126A TMEM14C TMEM150A TMEM178A TMEM184C TMEM186 TMEM222 TMEM25 TMEM35B TMEM68 TMX3 TNFRSF12A TNFRSF19 TNNT3 TOB2 TOMM20 TOP2B TOR3A TP53I13 TRIB2 TRIM14 TRIM3 TRIM32 TRIM69 TRMT112 TRMT9B TRUB2 TSHZ3 TSPAN5 TSPYL4 TTC31 TTC8 TTF2 TTL TTPAL TUBB4B TXNDC9 TYRP1 U2AF1L4 UBA5 UBASH3B UBE2D4 UBE2E3 UBTF UCP2 ULK4 UNC45A UNC45B USP25 USP35 USP42 UXT VAMP5 VAMP8 VARS1 VASN VAT1L VAV1 VLDLR VPS11 VPS35 VPS37B VWCE WDR19 WDR46 WDR73 WFDC1 WIPI1 WLS WNT5B WTIP XG YIPF7 YTHDC2 ZBTB5 ZBTB7C ZC3H3 ZC3H7A ZDHHC9 ZFP62 ZFPL1 ZMAT4 ZMYM4 ZNF134 ZNF223 ZNF232 ZNF266 ZNF268 ZNF276 ZNF281 ZNF317 ZNF346 ZNF354B ZNF460 ZNF486 ZNF529 ZNF530 ZNF555 ZNF559 ZNF571 ZNF577 ZNF580 ZNF581 ZNF619 ZNF649 ZNF677 ZNF730 ZNF746 ZNF771 ZNF773 ZNF778 ZNF780B ZNF792 ZNF852 ZNF93 ZSCAN5A
Column: Table4.xlsx-sma_ffar_deg_ec-gene

Genes (130): ABAT ABCE1 ACACA ACSF3 ADAMTS19 AKAP8 ALS2 AMMECR1 ANKRD13D ANKS1B ANKS3 ARL13B ATOSA ATP6V0A1 BCL2L14 BIN3 BNC2 CARS2 CASP4 CHD9 CHRDL2 CHST9 CLMP CMKLR1 COLGALT1 CPVL CSGALNACT2 CSRNP3 DNAJC2 ECE1 ECPAS EEF1G EIPR1 EXOC6 EYS FAM120B FASTKD1 FBH1 FFAR2 FRMD4A GPI GRAMD1B GRAMD4 GRK5 GXYLT2 HSF1 IRF2 JPH1 KLF6 LPCAT3 LRIG1 LRRC41 LUZP1 MAP3K1 MEOX2 MRPS27 MSANTD2 MTG1 MTHFD2L MTMR8 NIBAN2 NPAS2 NR3C2 NT5C NTM ODF2 OSBPL10 OTUD7A PCCA PCCB PCED1A PDCD11 PDLIM5 PLCB1 PLOD1 PLOD3 PPP4R2 PRKAR1B PRKCH RAI1 RARRES1 RHOA RIPK1 RND3 RNF111 RNF122 RNF41 RPAP3 RPF2 RPRD1A RPS21 RTN3 RUVBL1 SARS1 SART1 SERGEF SERINC5 SERPINH1 SHFL SLC25A24 SLC7A2 SNX3 SOBP SORBS2 SORCS1 SRFBP1 ST7 STK10 SUMF2 TENT4A TET3 TFPI TNC TOPORS TRAF3 TRAPPC8 TRDMT1 TSPAN14 TTC39C U2AF2 UCHL3 UGCG UHMK1 UHRF2 USP53 VPS37B VTI1A WIPF1 ZFY ZNF438
Column: Table4.xlsx-sma_ffar_deg_fib-gene

Genes (372): A2ML1 ABHD10 ABHD6 ACAD8 ACBD3 ACE ACSS1 ACTR6 ADCY3 ADGRA3 AGBL4 AMELY ANAPC13 ANGPTL7 ANKRD23 ANO3 ANO4 APBA3 APOBEC3C AQP9 ARF5 ARG2 ARHGDIA ARMH1 ASB18 ATOSB ATP6V0D2 B4GALT4 BAG5 BAG6 BCL7A BCS1L BEND7 BIN2 BLM BLOC1S2 BMAL2 BNIP1 BOP1 BORCS7 BPI BRD9 C11orf58 C11orf91 C17orf75 C1orf174 C2orf92 C3orf62 C8orf34 CACNA1D CALHM2 CANT1 CATSPERT CAV3 CAVIN4 CBX4 CCDC107 CCDC126 CCDC17 CCDC85B CCL5 CCNG2 CD101 CDH10 CDH18 CDH20 CDH3 CDIP1 CELF5 CELF6 CELSR1 CEP41 CFB CHD1L CHI3L1 CHODL CHRDL2 COL22A1 COMMD3 CPA6 CPT1B CRY1 CRYGS CSNK1A1 CTBP1 CTNS CYB5A CYB5R4 CYP27A1 CYP2R1 DDX39A DLEU7 DNAJA2 DNAJB2 DNAJC5 DNASE1L1 DOP1A DPP6 DSCAML1 DTD2 DUSP10 EGFLAM EIF4E3 ELK1 ENOX1 EPB41L4B EPCIP EPHB1 ERGIC2 FAAH FAHD1 FAM184B FAM20B FASN FBXO10 FBXO39 FBXW9 FFAR2 FGD1 FHIP1A FHL3 FIZ1 FSHR GABRA6 GALNTL6 GCC1 GDA GFRA1 GINS2 GLIPR2 GNAT3 GNG10 GOLGA7B GPA33 GPT GRINA GTF3C4 H2AC16 H2BC11 HERPUD1 HMGA1 HMGCS1 HMGXB3 HPD HS3ST3B1 HSPA1B HSPD1 HTR4 IFT122 IGSF11 IL20RA INSIG1 IRF2BPL IRF3 ITPKC JAKMIP2 JAM2 KCND3 KCNJ6 KCTD17 KDELR2 KDM4D KIRREL3 KLC2 KLF11 KLHL26 KLHL27 KLHL36 KSR2 KYNU LAMC2 LASP1 LDLRAD3 LIG3 LIPT1 LMLN LRGUK LRRC9 LST1 LYSMD4 LZIC MACC1 MAPKAPK3 MARCKS MAST3 MBD5 MBD6 MCOLN2 MEGF11 METTL23 MGA MGAT1 MIB2 MLF2 MLX MME MMP19 MOCOS MOGS MOXD1 MROH9 MRPL32 MSRB2 MTFR1L MUC20 MYH13 MYH14 NAALADL2 NAMPT NCBP2 NDRG3 NDST4 NDUFAF4 NFKBID NGEF NLE1 NLN NMNAT2 NMT2 NTNG1 NUDT2 NUDT5 P4HA3 PARP16 PAX3 PAX7 PBLD PCDH7 PCYT1A PDGFRL PDXK PEX11A PEX11B PEX19 PEX5L PFDN6 PGBD1 PHB2 PIGQ PIK3CD PLEKHM3 PLPP3 POLD3 PPP1R13L PPP1R7 PPP2R2A PQBP1 PRKACB PRMT1 PROCA1 PRSS35 PSMA8 PSMB4 PSMD7 PWWP2B PYROXD1 QARS1 RAB21 RAB3IP RAC2 RASGEF1B RBM45 RFLNB RFT1 RGS1 RHBDF2 RNF180 RPL19 RPL22 RPP30 RPUSD4 RRP15 RSPH3 RSU1 RUNX3 S100PBP SAMD3 SATB2 SCAMP5 SCAND1 SCNM1 SCRN3 SDR39U1 SELENOT SERPINB8 SESN2 SFRP1 SGCZ SH3BP5L SH3KBP1 SHC2 SHISA6 SHROOM3 SIGLEC9 SIGMAR1 SIRT3 SLC1A1 SLC22A3 SLC25A30 SLC5A6 SMO SNRPB SNRPB2 SOCS3 SPDYE3 SPI1 SPOCK3 SRF SSR4 ST3GAL6 ST8SIA5 STAC3 STRAP STS STYXL2 TAFA1 TAGAP TBC1D4 TCN2 TENT4B THAP6 TIMM23B TIRAP TM4SF19 TMC8 TMEM120A TMEM132C TMEM150B TMEM156 TMPRSS4 TNFRSF12A TRAPPC14 TRIM3 TRIM54 TRMT10A TRMT2A TRMT9B TRPM2 TRPM3 TRUB2 TSPYL5 TTC32 TYMP UGDH UNC5D URM1 UROD USP19 USP43 UTP6 VAMP8 VPS25 VSIR WDR90 WIPF3 YJU2 ZBTB7B ZC3H7B ZFP69 ZKSCAN8 ZNF275 ZNF382 ZNF398 ZNF433 ZNF444 ZNF530 ZNF652 ZNF729 ZNF92 ZSCAN21 ZSCAN25 ZSWIM5
Column: Table4.xlsx-sma_ffar_deg_cyc-gene

Genes (538): ABCC10 ABHD12 ABHD13 ABLIM3 ACADM ACBD3 ACOT8 ACTR3B ADAM32 ADAMTS18 ADAMTSL5 ADIRF ADM AGBL5 AGMO AGPAT2 AGPAT3 AIF1 AKAP17A AKR1B1 AKR1C1 ALG12 ALPK2 AMMECR1L ANGPTL2 ANKRD2 ANKRD35 ANKRD9 ANKS6 ANP32E APBB2 APEH APOL1 ARHGAP22 ARHGAP29 ARHGEF38 ARHGEF40 ARL6IP5 ARLN ARPC3 ATG101 ATL1 ATMIN ATP6V0B ATP6V1F AURKAIP1 AVEN AVIL AZIN2 BATF2 BCAS2 BCL10 BEND7 BLID BMERB1 BMI1 BMPER BOLA3 BTBD19 C14orf119 C21orf58 C2orf76 C3orf62 CACNB1 CALCA CARD19 CASS4 CAVIN3 CBX8 CCDC71 CCL21 CD101 CD14 CD2AP CD52 CDC26 CDC42EP5 CDCA7L CENPT CEP164 CERS2 CFAP298 CFAP68 CHRDL2 CHRNE CHST9 CITED2 CKMT2 CLDN1 CLDN18 CLEC1A CMAS CMTM1 CMTM4 CNIH1 CNOT3 COA8 COL18A1 COMMD6 COPZ2 COQ5 CP CRAT CRCP CRELD2 CRISPLD1 CRLS1 CRMP1 CSKMT CSNK2B CSRP3 CTDNEP1 CXXC5 CYB5A CYP4F22 DAGLA DARS2 DBNDD2 DCLK1 DCP1B DDI2 DDX5 DGKB DHRS4L2 DHX58 DIO2 DIP2C DNAL1 DNTTIP1 DOCK1 DVL2 DZIP1 ECSCR EDDM13 EDNRB EFCAB11 EGR2 EIF2S3 ELOVL2 ELP6 ENPP1 ENPP3 ERBB2 ESR1 ESR2 ESYT3 EXD2 EXOC7 EXTL2 FAM163A FAM241A FAM3A FAM43A FAR2 FARSB FBXW10B FCGR3A FFAR2 FGL2 FHL3 FLNC FMNL3 FN1 FNIP2 FPR3 FSHR FXYD6 G6PD GALNT16 GATB GBP4 GCNT3 GDPD1 GIN1 GLI2 GML GNAI3 GNB2 GNRH1 GPATCH4 GPR135 GPR18 GRIK1 GSDME GSK3A H2AZ1 HACL2 HAS2 HAUS2 HDHD3 HEBP1 HERC6 HLA-DRB1 HMGCL HNRNPH2 HOXB3 HPS1 HSPA12B IER5L IL1R1 IL7 IMP3 IMPACT INSIG1 IPO13 ITGB3 ITGB8 ITPRID2 JAKMIP2 KBTBD7 KCNC1 KCND2 KCNQ3 KCTD21 KDELR2 KHNYN KIAA1191 KIAA1586 KIAA1755 KIRREL3 KLHL20 KLHL36 KLHL4 KLHL5 KLK14 KMT2B LAMP2 LARP6 LIPT1 LNP1 LRRC57 LRRCC1 LRRN4CL LRRTM4 LSM2 LY75 LYPLA1 LZTFL1 LZTS3 MAP3K20 MB21D2 MBD3 MED1 MED16 MEDAG MEOX1 MFAP5 MGST1 MICALL2 MIEF2 MKRN2 MMP15 MNAT1 MOB3B MORN4 MOXD1 MPC2 MPP3 MPV17L2 MPZL1 MRAP MRGPRF MRPL32 MRPL35 MRPL38 MRPL43 MRPL47 MRPL58 MRPS24 MRPS30 MSANTD3 MTA1 MTBP MUSK MYH13 MYL6 MYNN MYPN MZF1 NAALADL1 NAPG NBPF14 NBPF26 NBPF3 NCBP2AS2 NDUFAF1 NEK10 NELFE NGF NHERF2 NKIRAS1 NLGN3 NNMT NOMO2 NOTCH2NLA NPAS2 NPHP4 NT5C NUF2 NUFIP1 NUP205 OAF OCIAD1 OCRL OLFML3 OTUD3 OXTR P3H1 P3H4 PAFAH1B3 PALD1 PARP2 PCMT1 PDCL PDE6A PDIA6 PDLIM2 PEF1 PFAS PGCKA1 PGD PHB1 PHF2 PHLDB2 PHLDB3 PIGP PKD2L2 PLEKHB2 PMM1 PMVK PNKD POLR2G POLR3H POP7 POU5F1 PPIC PPM1M PPP1R16A PPP2R3A PPP6R1 PREB PROCA1 PRR12 PRTFDC1 PSIP1 PSMB10 PSMB3 PSPH PSTK PTBP3 PTCD2 PTK2B PTPRN2 PVR PYCR2 RAB11B RACK1 RALGDS RALGPS1 RAPSN RBM15B RBMX2 RBMXL1 RBPMS2 RCCD1 RELL2 RETREG3 RGL2 RGMB RGP1 RHPN1 RHPN2 RIOK2 RNASEH2A RNASEH2C RNF121 RPL10A RPL22L1 RPL23 RPL24 RPL37 RPP14 RPP21 RPS19BP1 RPS7 RPS9 RRAGB RSPH3 RUSF1 RXRG RYR3 S100A16 SAC3D1 SASS6 SCD SCML1 SCUBE3 SDC2 SDK1 SEC23IP SEC61A2 SECISBP2 SEMA3A SEPHS1 SEPHS2 SERINC3 SERPINA3 SERTAD3 SGK2 SGTA SH2D3C SHROOM4 SIAE SIVA1 SKIC8 SLC15A2 SLC16A12 SLC25A1 SLC27A1 SLC27A4 SLC39A13 SLC68A1 SLC75A1 SLCO2B1 SMAD6 SNX17 SOCS3 SOD3 SORCS1 SORD SPACA9 SPAG16 SPDL1 SPTB SS18L2 SSPN ST8SIA1 STK11IP SULT1A3 SYCE2 TACO1 TCTN1 TDRP TEAD1 TET1 TEX264 TFAM TFB1M TFCP2L1 TFG THSD1 TIGD7 TMC7 TMEM161A TMEM170B TMEM177 TMEM223 TMEM242 TMEM258 TMEM265 TMEM266 TMEM268 TMEM41B TMEM69 TMOD1 TNFSF14 TOGARAM2 TOMM5 TOMM6 TOR1B TP53BP2 TP63 TRAPPC1 TRAPPC2B TRIM23 TRIM47 TRMT10B TSKS TSPAN13 TSR1 TSTD1 TTLL1 TTLL4 TUBB2A TWF2 TWIST1 TXN2 UCHL5 UNC119B UQCC6 USB1 USP30 UTP25 VAMP1 VAMP5 VEGFA VSIG4 VSTM4 WDR83OS WNT2B WRAP73 WWTR1 XYLB YEATS2 YIPF1 YIPF2 YJEFN3 YOD1 ZBED11 ZBTB5 ZCCHC14 ZMAT5 ZNF134 ZNF182 ZNF213 ZNF253 ZNF283 ZNF287 ZNF30 ZNF317 ZNF335 ZNF420 ZNF441 ZNF526 ZNF610 ZNF622 ZNF649 ZNF674 ZNF681 ZNF713 ZNF74 ZNF749 ZNF844 ZNF880 ZSCAN2 ZSCAN26 ZSCAN9 ZYG11B
Column: Table4.xlsx-sma_ffar_deg_lym-gene

Genes (136): AGO2 AKAP6 ANK2 ARAP2 ARSB ASAP1 ATP8B4 B2M BACH1 BCL2 BCL6 C2CD5 CACNA1C CAPN2 CD163 CD44 CD47 CD55 CELF2 CNOT6 COX7C CPM CRLF3 CST3 CTNNA3 CYBB CYRIB DENND1A EEF1A1 EEFSEC EIF1 EYA3 EYA4 FAM20A FBXW7 FCHO2 FFAR2 FGF12 FHL2 FMN1 FNBP1 FOCAD FRY H3-3B HCK ITGA4 ITGAL JAK1 KCNMA1 KSR1 LAP3 LCLAT1 LPGAT1 LPIN2 LRRC8D LYN MAP4K4 MB MEF2C MEIS2 MERTK METRNL MLIP MRC1 MT-CO2 MTR MYO18A MYO9A MYOCD MYOM2 NEBL NFKBIZ NHSL1 NLRC5 NRIP1 NUDT4 PARD3 PARP9 PDE3B PDE4B PDK4 PDLIM5 PDZD8 PITPNA PLEKHO1 PLN PPP1R12B PRKAG2 PRKCA PSEN1 PTP4A2 PTPN2 PTPRC PTPRJ RAP1B RICTOR RIOK3 RNLS ROR1 RPL8 RPS27 RPS6KA2 RPS6KC1 SAP30BP SEC23B SERPINB9 SETDB1 SLC16A7 SLC25A37 SLC8A1 SLC8B1 SORBS2 SREBF2 ST3GAL2 STARD13 SUPT20H TANK TBC1D1 TBC1D16 TENT4A TIMP1 TMEM131 TMEM71 TMTC2 TNS3 TRIQK UGP2 UNC13B VASP VCAN WNK2 XRCC5 YTHDC1 ZBTB16 ZNF75D ZSWIM7
Column: Table4.xlsx-sma_ffar_deg_mye-gene

Paper: PMC12040890 (part 2 of 2)
